Paper: PMC12745820 (part 2 of 2)
Gene lists read by software from the paper's tables and supplementary files (Rummagene). Names were converted to human gene symbols, whatever the organism studied; row order is not kept.

Column: NIHMS2120887-supplement-MMC2.xlsx-filt_2_FDR_0_1-L3_gene_match; NIHMS2120887-supplement-MMC2.xlsx-filt_3_FDR_0_1-L2_gene_match
Genes (21): CNTN6, SEMA6D, TRIM4, CHCHD2, CDH8, BARHL2, IFTAP, PCDHGB4, REC8, TCF7L2, SHISA6, CNTN4, LRRTM1, LRRC4C, ZFP3, ZNF562, PTPRT, ZNF229, PCDHB15, NEUROG2, DNAH9

Column: NIHMS2120887-supplement-MMC2.xlsx-filt_2_FDR_0_05-GeneName
Genes (102): TRIM61, TAGLN2, COL22A1, NCKAP5, PCDHGA10, SEMA3E, NDST4, KCNA2, MEST, KHDRBS2, CHMP2A, RNF157, SEMA6D, ZNF300, C8orf48, HS3ST4, DACH1, PCDHGB7, KCNIP4, SNCB, DLEU7, SLITRK4, C11orf87, LRRC61, ARHGAP44, ARHGEF17, CCDC85A, ARRDC4, PCDHGB6, EPHA6, LASP1NB, ZNF568, FOXD4, BARHL2, LYSMD2, SNAP25, ZNF229, PTPN3, PCDHGA7, IFTAP, TRIM4, MKRN3, PCDHA6, PCDHA9, CPLX2, PTPRT, FOXG1, ZNF717, EMILIN3, CALY, PAPPA, CADM2, LDOC1, SIRPA, CDH8, LRRC4C, ZNF875, ZFP3, SERTM1, RASGRF1, PCDHB5, PCDHA12, PCDHA13, RBFOX1, ZNF562, FSIP2, SLC9A9, PCDHA11, NLRP2, ABCD2, MEI4, ELMO3, CCND2, ZNF483, HCN1, CNTN6, IRAK4, CNNM1, CYP2C8, DNAH9, SHISA6, TMEM132D, COX7A1, ZNF585B, PCDHB16, PCDHB15, ZNF736, REC8, LRRTM1, CTSF, CNTN4, FAM135B, CHCHD2, TCF7L2, UNC13B, GLB1L3, SLC67A2, FRG1, IRX2, PCDHGB4, HAPLN4, MT1F

Column: NIHMS2120887-supplement-MMC2.xlsx-filt_2_FDR_0_05-L3_gene_match; NIHMS2120887-supplement-MMC2.xlsx-filt_3_FDR_0_05-L2_gene_match
Genes (15): CHCHD2, CNTN6, PCDHGB4, DNAH9, ZNF562, CNTN4, IFTAP, SHISA6, SEMA6D, PCDHB15, TRIM4, REC8, LRRC4C, LRRTM1, ZNF229

Column: NIHMS2120887-supplement-MMC2.xlsx-filt_L3-GeneName
Genes (1563): TCEAL7, GALNT10, ERG28, CMTM3, GET3, THBS1, PPP6R1, ZZZ3, RFLNA, CDKN2D, GPR75, PCBD1, TSLIG3B, EXT1, TUBB2A, SUPT16H, CHIC1, GRM5, F8A1, SUMF2, RGMA, KIT, JPT2, AACS, ITM2C, NMD3, NEBL, KCNIP2, GRM4, HSPA12B, ZSCAN9, VOPP1, LGALS3BP, ZNF266, B3GAT3, EBP, ZNF532, ZNF804B, WLS, ALKBH3, CACNG4, MAGEH1, TPBGL, UBA1, RARA, EIF2S3, NDFIP2, TAP1, RBM12, CSRNP1, ARPC2, NSDHL, GDF7, ARHGAP42, LITAF, TMC6, COXFA4L2, HAGH, ARHGEF6, ULBP1, SORD, METAP1, KRT10, XRRA1, PIGS, TIMM10B, MTMR8, AOX1, EGFL7, PCP4, SNX9, MTHFD1L, LGI2, TAFA5, ZBTB14, ELP6, FUBP1, SMAD1, TMEM129, TRIM9, BROX, CRELD2, NEGR1, CBLB, POR, CEACAM21, ZNF300, GLTP, RSPH9, XYLT2, XPOT, RNMT, PTK7, ZNF229, SYNGR1, EIF3D, THY1, CCDC28B, FBLN2, TMTC1, RSPRY1, ZNF835, SLC36A1, ASCL1, PTGER3, KCNC3, LAMP1, TRIM22, HACL1, COQ8A, LONRF1, POLR1E, ZNF595, ADRA1A, ORC6, MIA3, CLVS2, VLDLR, CALD1, MYO1D, MTIF2, CCDC74B, FABP3, TMEM127, MSH2, NFXL1, TM7SF2, RGS19, SQSTM1, PLCE1, LGI1, ZBTB43, OAZ1, AP3M2, TRIM28, ZNF273, SHISA7, NPRL3, SYNE1, KCNH3, ROR2, ALDH4A1, PDE1C, DNAH9, NAE1, BBIP1, ERGIC1, WSB2, FTSJ1, HSD17B12, CCDC184, HES6, PLEKHA4, TRIM27, PRDM5, SEC11C, TAF1D, SINHCAF, USP32, ATP11C, DRAP1, RPS28, OFD1, ZBTB35, SEMA3C, PTPRN, CCNQ, CREB3, NHSL3, CASKIN2, MARCHF7, CABLES2, PDIA4, CAV2, TLE2, CCDC88C, KCNK2, HIP1, GABRQ, FURIN, FRZB, PJVK, KATNBL1, GPALPP1, CDK16, CCT6A, RNF11, DMAC2L, SLCO4C1, ONECUT3, MBTD1, PCDH8, ZNF518A, BEX2, UBTD1, DLG4, ZNF706, NACA, TUFT1, SH3YL1, EPHX1, ARHGAP21, CLYBL, MRPS25, AKAP7, EFCAB7, ACBD7, UTP18, SCUBE1, MKS1, CDK18, SPRY1, HTR7, ZNF83, ZNF711, PLCL1, UBE2Q1, VCPKMT, SIX1, ASNS, PGLS, TMEM192, TUBB6, PRSS16, FXR1, DNAH6, ZNF154, SAMD8, GABBR1, VSTM4, NLRP2, PDLIM4, SLC17A7, EMILIN3, FREM1, ZEB2, BCL11A, YTHDC2, DRD1, HK1, NDST4, NPY5R, GSTO2, FGF18, ECEL1, FNIP1, TAPBP, TEDC2, XPR1, CAB39L, PABPC4, RRBP1, LGMN, SLC4A7, ABCA5, IFITM3, CCNA1, FIS1, CETN2, ZBTB47, GABRG3, PUDP, PARM1, NPAT, TES, SH3PXD2A, BCAT2, PTPRG, TGFBI, WDR12, NDST3, BTG1, ZNF275, FBLN5, ORAI1, FAM163A, MISO1, KIAA0319, SUOX, PDZRN4, RPP25, S100PBP, PGRMC1, DLGAP2, ZNF581, TCF7L2, OSBPL1A, CMPK1, ZNF449, TAF1A, SHISAL2A, PIK3AP1, PITX2, VPS37C, XKR5, NMNAT2, PTPRO, ANAPC15, PCDHA4, MBOAT7, DPCD, RBM3, INSIG1, OPRM1, TJP3, GALNS, ELFN1, SERPINH1, MTMR10, PIDD1, HOXB3, INTS1, ARFGEF3, POLK, TSPYL5, NDUFA13, DIAPH2, TCTN1, CNTN4, ANK1, BARD1, GPM6B, ASIC4, DLL4, HSPA1B, SNRNP25, ATOX1, LIN9, SUB1, EEF1D, KCNJ12, PPTC7, ZNF100, STX2, TNS3, RAP2C, ZFP36, CD44, YPEL4, TFE3, REC8, ZNF562, SMURF2, NDN, LTBP2, ZCCHC24, ODAD4, CEBPD, NFYB, JAZF1, ZNF501, NLGN2, CRHR1, PPIF, TXNDC5, PNMA8A, CORO2A, PLEKHA7, CCDC71, ITCH, LRRC55, ITGA4, RAB13, SPTBN1, ALKBH6, HECTD3, TNNI1, DYNC1LI2, MAPKAPK3, MANF, SLC8A3, FNDC3B, CAMK4, TRAPPC1, CORO1B, RBX1, TBC1D2, MCM2, P2RX2, STAT6, ZNF823, NUDT14, TSPAN33, ST6GALNAC5, VCAN, LARS1, PPA1, SEPTIN4, SATB2, DSCAM, RTN4RL1, LRRC4C, CDC37L1, SARDH, CPAP, EDA2R, ABCC4, LMCD1, KLHL24, VRK1, DDR2, KCNS1, HES1, PRIM1, USP16, CFDP1, ZNF814, SEMA3E, RNF215, P4HB, HIVEP1, ZNF582, MCM6, NTS, TRIM4, CHAF1A, MAP4K4, BCLAF1, HRAS, CHST8, GNA11, SLCO4A1, PNPO, VSIG10L, USP3, PPFIBP1, NFIB, SEC14L2, TLE5, CNPY3, TMEM62, TAGLN, ZNF208, UCN, SUSD5, TUBB3, LRRC7, NR5A2, RHBDL3, MC4R, REM2, NEK3, ST3GAL3, PHF20L1, SERPINI1, BCAM, POLA1, WSCD1, MYDGF, DARS1, PTGFRN, STIM1, ADPRHL1, C19orf53, TP53BP2, PCGF2, STK24, HLA-DRB1, GRM7, S1PR3, RYR1, NFATC1, ARHGAP44, ACTA2, MFAP3, BAD, CHMP3, CANT1, TMEM132B, SENP6, MYL9, AGPAT3, HSDL1, NOL4L, CBR1, JADE2, CMIP, POLI, ATG101, CNKSR2, HPDL, SRCIN1, KCNK9, ARPC3, HTR1A, JADE3, SHISA2, ATL1, NXPH3, TMEM201, FZD1, ICE2, FILIP1, TAF4B, PCDHGC4, UNC5B, RPL7L1, LTBP4, PPARD, TXLNG, MEF2C, PLOD1, PLD6, ADAMTS17, LPCAT1, LCLAT1, TRPM2, RTRAF, SMIM10L1, ABHD6, CST3, SV2A, MCM4, HTR2A, PTPN14, GFRA2, LIMA1, HLF, EPB41L3, DNAJC3, ANGPT1, FABP5, NRSN2, POFUT2, PANX1, CHRNA5, NCAPD2, CIP2A, SHISA6, CYBRD1, NBDY, C5orf15, UBAP2, HCFC1R1, EMP1, COG2, FAM222B, ZNF736, TMCC2, ZNF568, SCYL3, CPSF6, TBC1D4, GBX2, CREB3L1, ZMAT4, MVP, MIF, ORC5, LPAR1, TOX, SDC2, POU3F1, DPF3, QKI, PSMG3, USF2, ZNF184, ALKBH8, BTG3, COTL1, RNF169, NPTX1, RND1, MYH9, CSTB, SYT13, HLA-DOA, ASIC1, KCNC1, KIAA1143, PRH1, ARMCX2, AGFG2, ZNF337, NTNG2, CCDC8, RSPO3, KRAS, ZWILCH, SMTNL2, FRMPD4, CNTN5, CELF4, ITPR3, MAPRE3, CLSTN2, CBS, LGALS1, MCOLN1, ZNF529, SIX4, NAA60, NYAP2, LMO2, ZBED4, KIAA0513, AGT, SPINT2, P4HA1, KCNJ6, LMX1B, MSC, HOXA1, IPO7, ORAI2, CIAO2B, LUM, LAMC1, MRPS6, WDPCP, TNFRSF12A, GRIN3A, NWD2, HMGXB4, ZNF382, FGF14, TPST1, ZSCAN2, TLN1, ZXDA, IQSEC3, HAPLN1, TDRD7, DYNLRB1, TMEM161B, POU3F2, CNTRL, LDAF1, TLL2, BHLHE40, ZFP3, SLC12A4, DIRAS1, NASP, DHRS4L2, ZNF493, ANAPC1, ANAPC4, LEPR, ZNF662, CCDC180, ZNF771, TSPAN18, EXOSC6, ZC3H10, HTR3B, CYP1B1, GDF11, SH3GL1, SLC38A10, MAML3, TP53I11, DCBLD1, ZNF816, SGMS1, GXYLT2, IGLON5, STRA6, IGSF21, ZNF684, IFT57, ULBP3, SDF2L1, TMEM121, GMCL1, DDIT4, HSD17B7, CADPS, UNG, CCM2L, PIM2, PDE6D, ANXA1, LASP1, CCN2, CELF2, GALNTL6, PDS5A, ANKRD13A, STARD5, SYDE1, NSF, ABCB10, MAPRE2, NDUFA10, PCDHA10, MYORG, CBR4, ANO2, GDNF, CCNT2, NTRK1, USP51, HERC6, ZNF813, MOK, DEPP1, HMOX2, DNER, YOD1, AVL9, DNAI4, FSTL1, UNC5C, NONO, ULBP2, MET, MSMO1, ZNF714, WDR11, EXOC4, TMEM53, ZRSR2, MVD, MAT2B, ATP11A, ZDHHC12, ZNF423, RCL1, SOX4, KCNA6, ADM2, HLA-E, NUP35, RAB5C, GTPBP8, RBBP7, TTLL5, TGFBR1, OTUD4, SEC24D, NUMA1, ZNF467, TOMM20, PTPRT, COL5A1, ATP8A2, MYCN, ADAT2, MEX3A, CDH9, POLR2L, MLC1, GPR155, TRIM56, ARF5, MAGEL2, SUSD4, CEMIP, SALL1, FAM13B, SYAP1, ADARB1, DIS3, MTARC1, PTH1R, SOX1, UNC119, TPBG, DRAXIN, C3orf70, TMUB1, RIPK2, NTM, MPV17L2, COL2A1, RBFOX3, MAP3K4, HEBP1, PLS3, ADGRL1, ESD, TUNAR, PLD3, MMP17, CD8A, GTPBP2, TXNIP, UROS, TTC29, WNT3, USP1, TNIP2, NEU1, UNCX, TLE3, CREB3L4, GPR37, MAP4K5, PRPS2, DOK5, SMC3, TOM1L2, POLR2I, SPMIP4, NPR3, DRP2, TMEM242, LBR, TFDP2, RABAC1, ABTB2, CHGB, PLXDC2, NSMCE1, TOX2, IFTAP, RPL7, PKIB, CYSTM1, DEPDC1B, ZNF519, SMOC1, TRIM13, DAD1, R3HCC1, AGBL4, NABP1, SELENOW, AIG1, RPSA2, RUNX1T1, MFAP4, BTAF1, CSDE1, DNAAF19, ZNF503, SHISA5, TMEM203, CYB561, TDG, CCL2, SFXN4, PCBP2, CCDC14, ACO1, CMBL, STARD13, DIRAS3, COPE, TMEM51, SCD5, DGKB, WBP2, SH3RF3, PHF10, ITGA2B, LRP10, CCDC152, LY6G5B, RBM41, DSEL, INIP, DLG2, SULF2, CACNB3, COPG2, DHX35, ME3, L3MBTL3, STK40, SLC25A42, KRABD4, CELF5, APOE, ARF3, ANKRD34A, HIRIP3, NR1H2, BLCAP, CAVIN1, DNMT3B, PLAT, DGLUCY, CALB2, HTR1E, SELENOF, NEUROG2, THOC3, SNAP47, NGFR, FKBP8, GAP43, SETD7, PAM16, DNM1, PFDN2, MVB12B, TCF3, CEMIP2, GRK5, ROR1, ZNF3, RMP64, COL24A1, DCLRE1A, H2BC21, RELB, PIWIL2, NBL1, CPPED1, MRC2, SOS2, BARHL2, NQO1, ATP5PD, TRAF6, HSD11B2, TOM1L1, S100B, SLC16A2, PNMA1, PDE4D, COPS9, CTSA, GLP1R, GALNT8, SAXO6, HMGN3, SHB, PROSER1, KIF27, WDR1, GRPEL2, PLCH1, PSMD8, RGS5, RGS8, CNTN2, EDARADD, NDUFA2, IGFBP5, NLGN3, IRX3, RUNX1, GFPT1, EIF3E, GNG4, CREBZF, MAB21L2, NR4A3, PCDHB15, ABHD8, ASAH1, PTPN12, EMILIN1, KDM6A, GPC5, FGF2, XPO5, SH2B3, HS3ST2, NECTIN2, KIAA2013, ST3GAL1, GNG3, CLCN2, THSD7B, KCNB2, ZBTB8A, SPEG, DELE1, POU4F1, BMPR1B, ZNF829, CFI, CD81, ZNF594, NXPH4, ADCYAP1, FZD5, NLN, CHMP1A, TCERG1L, PAG1, NRN1, TESC, PRPF40A, TRPC5, TMEM59L, ZNF575, CYP2S1, TCF12, ANO7, SYDE2, PDIA6, FANCE, PPM1J, INPPL1, PRMT2IP, LIG1, MRE11, B3GNT5, SLC16A9, ZDHHC13, PROKR2, PPP2R2D, SLC25A29, SEPSECS, FAM107B, STEAP2, ASS1, TIMM8B, SIRT2, SLC41A3, ENTPD6, PRKACA, TRIM68, GMFB, FCHO1, ADCY5, PNPLA3, SLC41A1, CCND3, KLHL22, SUV39H2, REEP3, KLHDC8A, NXPH1, TPPP3, GPX8, SFXN5, DLAT, FAAP20, MGST3, MAPDA, ELOB, SDR16C5, MED31, ZNF211, KIAA0586, FRMD8, DKK1, ACADM, MFSD1, PGAP2, TMEM132E, ZNF232, FBN2, TIMP3, PHLDA2, RFTN1, EPRS1, FIG4, GLRA2, TUBB4B, SLC17A6, SEC61B, RADX, UFSP2, KLHL13, ATP1B1, FAM3C, FAM222A, THG1L, ERCC5, SPAG7, ACTN1, SLC66A1, DUSP16, CCDC77, ZNF280D, ALCAM, NUDT16L1, EBF3, CD63, TMSB15A, LAMTOR4, CHPF, NAA20, CDK2AP2, C21orf58, LSM8, KPNA2, DISP3, CELF6, WNT5B, COX14, ZKSCAN8, CFAP36, P3H4, BCL2L11, SNCG, OARD1, WIPI1, ACE, KDELR2, IGSF9, STX1A, COL4A1, HMGB1, PLCD4, CHCHD2, FKBP1A, INTS2, TPST2, PACC1, CTNNA3, PDPN, VPS26C, RNASEH1, PMVK, RPIA, ST6GALNAC3, B4GALT1, GPR153, ARHGEF28, HMGB3, AGAP4, DUSP18, CALR, TMEM9B, PRKX, MX1, UGP2, TMEM196, FBXL18, MTAP, PAK2, MFAP2, ST8SIA2, SLC30A4, MMD2, FAM50A, ABCB7, ZNF253, C18orf54, PHOX2B, R3HCC1L, CYP26A1, ZNF84, CAPRIN1, ZNF502, TPP2, TBC1D17, RNF128, PACSIN2, TOPBP1, BLOC1S1, ADAMTS16, CHST3, HNRNPU, LANCL1, RNASEH2B, GAD1, PCDHGB4, SURF4, NOG, PCDHA2, PTPN3, CEP57, RMI2, HK2, TRIM25, ZBTB24, HSPB8, SLITRK1, ABHD14A, BRD3OS, FAM9A, TRMT5, PCSK2, FTO, ALDH9A1, ANKRD28, ZNF669, RHOJ, HOXB2, NCEH1, EXOC1, RPS20, SMAD9, QPRT, CHST12, SAYSD1, MYO10, EML1, DHCR24, AHNAK, SPDL1, ENOX2, PPP2R3C, ZNF107, HRH1, GRIA2, KCTD1, EXOC6B, NUCB2, KHDC4, ZDHHC3, CEPT1, ONECUT2, ADGRB3, TRIP10, DUSP5, FIBCD1, C14orf39, APOBEC3F, SCHIP1, PDLIM1, COL5A3, DLL1, TBL1XR1, CHST1, RGS9, ATP6AP1, ZNF675, ZNF182, PPIB, DALRD3, ENOSF1, CPNE8, TMEM170A, BEND4, THBS4, ATP6V0C, ITM2B, PTPRJ, MAP3K1, LAMB2, IRX5, EIF1B, HIVEP2, RCBTB2, SPRN, CTPS2, CCDC9B, SLC35F2, TMEM233, UBE2Z, SFRP1, FBXO21, NUDT11, FXYD7, IQCJ, PPP6C, PAX2, MARCHF1, ETS2, ITPK1, EFHD2, WWTR1, FTH1, ZSWIM5, NKX6-1, PMAIP1, DAP, NAGS, NME9, IDI1, ZNF528, SETD9, HEYL, WDR19, GNPTG, SCUBE2, CDH8, PPIP5K1, PYROXD1, ZNF626, TWF2, CPEB1, HECW1, LHX4, PLAGL1, PLCB1, G2E3, CEP76, MCM7, LIAS, WDR36, G6PC3, SEMA3A, ADAMTS7, ATG9A, CYP51A1, ISL1, PDCD2L, VCAM1, MYH14, EPC2, SLC5A7, MAN2B2, SEMA6D, RAB33A, RAE1, EIF2AK3, ALG10B, LRRC40, MTSS1, JUN, COL14A1, OPRK1, DDB1, PSPN, TTK, SYT6, LDB2, CTSB, DNAJC5, SRPX, PSD3, EIF3F, EML5, DCC, SLC44A5, PTS, SGPP1, FSIP2, PTPRA, KLHL28, SLFN11, SRPK1, CHEK1, SPIN3, PPP2R1B, ATOH8, ADAMTS8, ABRAXAS1, MSRB2, IRX6, C1QL4, SPSB1, CBLL1, GALNT17, ZFYVE1, SNAPC1, RASSF7, SALL3, STXBP1, ARL9, CILP2, ECE1, AP2S1, THAP4, ATAD3B, RHBDD2, PRKAB2, TGFB1, CNTN6, HSF2, ACVR1, CHRNA4, ZNF385B, TMED9, CFAP184, TAFA2, VWA8, SORBS1, UBR7, EIF3A, TBC1D24, BTBD1, CTPS1, BLM, FGF9, ST8SIA4, ELK3, CP, HSD11B1L, ZNF354A, OSBPL10, CACNG5, ZNF670, GABBR2, RPL5, BLOC1S6, PTGFR, PLSCR1, EIF2A, KDM1A, PSTPIP2, MDGA1, ARHGEF9, PTPRR, ST3GAL2, KCNK3, BPHL, RAB34, TMEM47, CCNJ, SLC6A17, MMRN2, EMP2, CCDC80, NOTCH3, RRAS, ISYNA1, VSTM2B, ALPK2, RBFA, SIDT1, FZD8, LARGE1, AP1S2, DSTN, NDUFS5, IL27RA, NAP1L1, S100A13, CD36, C22orf42, CAMKK2, SP6, TMEM132C, TLX2, CLU, TAF8, ZNF488, CDC42EP2, LMO1, MX2, TANGO2, ZFC3H1, H2AC6, ARL6IP6, TLX1, POPDC1, CBX2, UBQLN2, CD248, MPPED2, LGALS3, IRX1, DUSP10, GRIK3, LIFR, FAM3A, SNRPN, VWA1, MTR, FOXO1, SERPINF1, TRPA1, PPP1R1A, GREM2, STX1B, LRR1, MOB3A, FAM20C, BRI3BP, EPN2, TRIM67, AJUBA, NEB, NOP9, TMX4, NACC1, ARK2C, ELMOD1, LDOC1, FHIT, DBNDD1, FAM117A, RBPMS2, SWT1, TMEM131L, CCDC74A, DORIP1, TXNL4A, QARS1, TLN2, CLGN, SFXN1, TMEM168, ATP6V1F, VASP, SORCS3, MAF, CBLN1, MCCC2, KIFBP, PENK, ZNF841, DIAPH1, CASK, SPATS2, OSBP2, LDHA, FAT3, ANKRD30BL, LRRTM1, PCNA, LRRC8B, CCDC107, MVK, TECR, PCDHA6, KCNN1, ZNF146, ACTN4, ADARB2, HHIPL1, RBL1, PRMT8, NT5DC1, PKDCC, ICAM1, RHOBTB2, SAPCD2, SLC35F1, ZNHIT1, OSTF1, HSPB1, GIPR, TTC5, PKNOX2, ZBTB7C, PLCD1, NDUFB10, AK1, GPR26, AHDC1, PRC1, CDO1, CROCC, GINS1, FADS2, PRAG1, IQCB1, TFPI, NDUFB11, RHOF, CASTOR1, CCDC85A, XPNPEP3, NDUFA11, PDE9A, CSPG4, BNC2, UNC13A, ZNF439, CCDC102A, CENPK, GOLGA7B, PCSK1, NRXN2, KAZALD1, MYO7A, IPO5, ENPP2, ARMCX4, RMI1, CDC23, TSEN2, ADGRG4, SLC39A11, SLIT1, EARS2, FAM76B, SLC7A3, SSC5D, KLF11, PAQR3, C4orf46, HSPA4L, FRMD3, MRRF, CCNB1IP1, R3HDM4, RORB, PROX2

Column: NIHMS2120887-supplement-MMC2.xlsx-filt_3_FDR_0_1-GeneName
Genes (272): SLC30A4, CPNE8, PLD3, IRX5, DNAH9, GFRA2, C3orf70, CDC23, SEPSECS, KDM6A, KCNB2, ULBP1, RORB, GALNT10, R3HCC1L, ASIC4, TBC1D24, PLCD4, TRPA1, SYAP1, RPL7L1, SDF2L1, TLX1, KCNIP2, ZRSR2, IFTAP, NR4A3, SEMA3C, PCDH8, AP1S2, ZNF562, COQ8A, C22orf42, CD8A, ALKBH8, TBC1D17, B4GALT1, ZNF146, TAFA2, DPF3, NRN1, REC8, CALR, OSBP2, TNS3, TUBB2A, TXLNG, TOX, SHISA6, ELFN1, SOX4, TPST2, CNTN4, USP16, STK24, CNTN6, CBLN1, MLC1, PLEKHA4, STRA6, MCM2, PCBD1, PLOD1, CRHR1, CLVS2, LRRC8B, LUM, PITX2, PLSCR1, ZNF835, ATP11C, MAPKAPK3, LRRTM1, CHEK1, HERC6, PRKAB2, NEBL, PCP4, TOM1L1, TRIM4, NTRK1, SORCS3, AGT, TAGLN, PACC1, TSEN2, PPFIBP1, CELF5, ADCYAP1, TCF7L2, ZNF706, NOL4L, HMGB3, UNCX, RHOJ, NEK3, EIF1B, CCNQ, ZCCHC24, SEMA3A, MVD, VOPP1, CBLB, CABLES2, NHSL3, CDH9, S100B, SLC66A1, APOE, PCDHA2, DUSP5, HPDL, GPM6B, ANK1, NDST3, MAGEL2, MET, PCDHA10, ZFP3, FREM1, MDGA1, CCL2, SINHCAF, ZNF662, RHBDD2, NECTIN2, ROR1, PROKR2, GRIN3A, EIF3A, DYNC1LI2, SLC44A5, PTPRT, CAVIN1, LIFR, NXPH4, RGMA, MAB21L2, AGPAT3, PROX2, ZNF502, LRRC4C, CYP2S1, CEBPD, PTGER3, GDF7, SERPINH1, TGFBI, FILIP1, TNNI1, TRIM9, BEND4, ZNF528, PDLIM1, TNFRSF12A, ITPK1, PTPN14, ZNF467, RBBP7, RFTN1, ZMAT4, SETD7, RAB34, TFE3, PCSK2, NUDT16L1, TGFB1, DEPDC1B, ONECUT2, ST8SIA4, EGFL7, PYROXD1, PNPLA3, CSRNP1, FRZB, TAF4B, ATP11A, TMEM132E, ADGRL1, RELB, RNASEH2B, CTPS2, NTM, GRM4, PTGFR, SDC2, ULBP2, CREB3L4, CCDC88C, MRPS6, HOXB2, ZNF841, GPR153, FZD8, ITM2C, NXPH1, MARCHF1, EXOC1, GPR75, FBLN2, ACTA2, CPPED1, AVL9, CHCHD2, ATAD3B, CCDC152, MAP3K1, PCDHGB4, NPRL3, MFAP4, ZNF229, RGS5, TXNIP, NSDHL, ZNF208, SEMA6D, PMAIP1, MBOAT7, MCM4, ATOH8, TLE2, BNC2, LMCD1, KCNJ6, TAP1, BARHL2, TRAF6, SERPINF1, LIAS, PPA1, CP, UBTD1, CCDC80, AACS, SEPTIN4, ERG28, SULF2, NEUROG2, PCDHB15, CCNB1IP1, ENPP2, MVP, ZNF670, BRD3OS, ZNF626, UBA1, THY1, PNPO, TAPBP, LGALS1, ISYNA1, SV2A, HIVEP2, HSD17B7, L3MBTL3, EDA2R, PRKX, EBF3, PRH1, PKNOX2, MYL9, HIVEP1, CDH8, TMEM132C, RGS19, BLOC1S1, PTPRO, SIX1, DLG4, PRMT8, CD44, ZNF816

Column: NIHMS2120887-supplement-MMC2.xlsx-filt_3_FDR_0_05-GeneName
Genes (173): LIAS, PTPRO, L3MBTL3, TRIM4, S100B, DLG4, CD8A, EBF3, TUBB2A, RGS19, PLSCR1, FRZB, SYAP1, VOPP1, SORCS3, SEMA6D, NDST3, ELFN1, AGPAT3, LGALS1, GPR75, ASIC4, CSRNP1, RBBP7, BNC2, SIX1, PLEKHA4, MAGEL2, MARCHF1, TLX1, EDA2R, SLC30A4, NUDT16L1, CCDC152, MYL9, AACS, CDC23, HPDL, HIVEP1, DPF3, TFE3, UNCX, FILIP1, PYROXD1, SLC66A1, SLC44A5, ZNF706, ITM2C, ZNF208, SEPSECS, PLOD1, ZNF229, TAGLN, BLOC1S1, GPM6B, ZNF626, ATAD3B, CPNE8, AVL9, RNASEH2B, CCL2, STRA6, LRRC8B, SV2A, CAVIN1, REC8, TRIM9, DNAH9, AGT, ADCYAP1, TNNI1, HMGB3, PRKAB2, EIF1B, PROKR2, FBLN2, GRIN3A, CDH9, NEUROG2, UBTD1, SERPINH1, NPRL3, ZNF528, PMAIP1, ZNF816, RGMA, ZNF835, CHEK1, MCM4, ZRSR2, CELF5, FREM1, KDM6A, TGFBI, PCDHB15, ZMAT4, SETD7, SINHCAF, PNPO, B4GALT1, ZNF562, TXNIP, HOXB2, TBC1D24, NEBL, SHISA6, ACTA2, NOL4L, ANK1, PNPLA3, MLC1, LRRTM1, PKNOX2, TPST2, KCNB2, PCDHGB4, LMCD1, PITX2, ENPP2, TMEM132E, ERG28, BRD3OS, SERPINF1, CP, GPR153, TMEM132C, MDGA1, AP1S2, RORB, ULBP1, EIF3A, CPPED1, MAB21L2, SULF2, TGFB1, MET, ATOH8, CHCHD2, ONECUT2, CTPS2, UBA1, PRKX, GALNT10, TSEN2, NTRK1, USP16, LIFR, TRAF6, PCDHA2, CRHR1, LRRC4C, RAB34, BEND4, CD44, CNTN4, MFAP4, ADGRL1, NXPH4, ROR1, SEMA3C, CBLN1, ZNF502, CNTN6, IFTAP, CCNB1IP1, PTGER3, OSBP2, ATP11A, MAP3K1, PACC1, IRX5, PCDH8, PCDHA10

Column: NIHMS2120887-supplement-MMC2.xlsx-FDR_0_1_shared_DEG-Unnamed_2; NIHMS2120887-supplement-MMC2.xlsx-FDR_0_1_shared_DEG-Unnamed_27; NIHMS2120887-supplement-MMC2.xlsx-FDR_0_1_shared_DEG-Unnamed_28; NIHMS2120887-supplement-MMC2.xlsx-FDR_0_1_shared_DEG-Unnamed_29
Genes (9): PCDHGB4, IFTAP, REC8, ZNF562, CHCHD2, CDH8, DNAH9, SHISA6, LRRC4C

Column: NIHMS2120887-supplement-MMC2.xlsx-FDR_0_05_shared_DEG-Unnamed_2; NIHMS2120887-supplement-MMC2.xlsx-FDR_0_05_shared_DEG-Unnamed_27; NIHMS2120887-supplement-MMC2.xlsx-FDR_0_05_shared_DEG-Unnamed_28; NIHMS2120887-supplement-MMC2.xlsx-FDR_0_05_shared_DEG-Unnamed_29
Genes (7): ZNF562, REC8, DNAH9, SHISA6, IFTAP, PCDHGB4, CHCHD2
